Gene lists read by software from the paper's tables and supplementary files (Rummagene). Names were converted to human gene symbols, whatever the organism studied; row order is not kept.

Genes (8): C2 C7 C5 C12orf57 C6 C4A C3 C9
Column: 12517_2022_Article_10886.nxml--Abbreviation; 12517_2022_Article_10886.nxml--Coast
Caption: The quantity of the litters in the beaches studied is listed in Table **2**  Observed litters in coasts studied (item/100 m)C1bC2C3C4C5C6C7C8C9C10

Paper: PMC9579681
